Paper: PMC1310621
Source: Rummagene, which extracts columns of genes from supplementary tables. Genes are given as human symbols even where the study used another organism, and not in the table's order.

Column: 1471-2164-6-168-S3.xls-hoxdes-gene_symbol
Caption: Among developmental genes, we noticed that 36 Hox or Hox homologue genes (listed in **Additional file 3**)  Additional File 3Table 3 List of Hox and Hox homolog genes. List of Hox and Hox homolog genes used in the analysis, with their 1 kb, 2 kb and 5 kb upstream alignment scores  Click here for file
Genes (37): MSX2 HOXB2 HHEX HOXA2 PRRX1 HOXB7 HOXC5 HOXB9 HOXD1 HOXD4 VSX2 HOXB5 HOXD13 TLX1 HOXB8 HOXC9 HOXB4 HOXD8 HOXA11 HOXC10 HOXA7 HOXA4 HOXA9 HOXA5 HOXB3 HOXB1 HOXA1 HOXC13 HOXD3 PHOX2B MSX1 HOXB13 MNX1 HOXD9 SHOX HOXC11 HOXD10
